Gene lists read by software from the paper's tables and supplementary files (Rummagene). Names were converted to human gene symbols, whatever the organism studied; row order is not kept.

Genes (23): IKZF3 TCF3 HERPUD1 ARHGAP45 SMAD7 RELB POU2AF1 NFKB1 IRS1 MAF CHUK UBE2J1 XBP1 IRF2 IKBKB FLVCR1 UBALD2 DMXL1 MEF2C PRDM1 PIM2 MPDU1 AUP1
Column: 41598_2022_16940_MOESM2_ESM.xlsx-Supplementary_Table_1_Ess_Genes-Unnamed_1; 41598_2022_16940_MOESM2_ESM.xlsx-Supplementary_Table_1_Ess_Genes-Unnamed_5
Caption: Unified perturbation scores were calculated, and in total 2007 genes (**1**)  Supplementary Information 2

Genes (12): TCF3 FLVCR1 HERPUD1 CHUK MAF DMXL1 XBP1 RELB IRS1 MEF2C IKBKB PIM2
Column: 41598_2022_16940_MOESM2_ESM.xlsx-Supplementary_Table_3_Mutations-Unnamed_1
Caption: Unified perturbation scores were calculated, and in total 2007 genes (**1**)  Supplementary Information 2

Genes (22): PIM2 XBP1 AUP1 IKZF3 IRF2 DMXL1 UBALD2 PRDM1 CHUK NFKB1 IRS1 UBE2J1 FLVCR1 RELB TCF3 HERPUD1 MAF IKBKB MEF2C MPDU1 POU2AF1 SMAD7
Column: 41598_2022_16940_MOESM2_ESM.xlsx-Supplementary_Table_4_OS-Unnamed_1; 41598_2022_16940_MOESM2_ESM.xlsx-Supplemetary_Table_5_PFS-Unnamed_1
Caption: Unified perturbation scores were calculated, and in total 2007 genes (**1**)  Supplementary Information 2

Genes (19): LAS1L ASPM BIRC5 ALDOA AHCYL1 CPSF3 ENO1 PFN1 CCT2 RAN ILF3 EXOSC4 PSMD4 RUVBL1 WEE1 UBE2I TCOF1 KIF14 RFC4
Column: 41598_2022_16940_MOESM2_ESM.xlsx-Supplementary_Table_7_PGS-Unnamed_2
Caption: Unified perturbation scores were calculated, and in total 2007 genes (**1**)  Supplementary Information 2

Genes (25): RPS28 HNRNPK CENPE MCM3 KIF4A ZWINT RPS4X RPS11 ESPL1 BIRC5 BCS1L NCAPG ARL8B MCM6 SYF2 TOP2A GGPS1 DONSON NUF2 DHFR SEC62 TUBB NOP56 MCM2 DTL
Column: 41598_2022_16940_MOESM2_ESM.xlsx-Supplementary_Table_7_PGS-Unnamed_3
Caption: Unified perturbation scores were calculated, and in total 2007 genes (**1**)  Supplementary Information 2

Paper: PMC9325789
